Paper: PMC4578259 (part 1 of 2)
Gene lists read by software from the paper's tables and supplementary files (Rummagene). Names were converted to human gene symbols, whatever the organism studied; row order is not kept.

Column: 13073_2015_209_MOESM1_ESM.xlsx-Table_S5-Table_S5_Correlation_between_Peak_CpG_and_abundance_of_nearest_Transcript
Genes (1673): AACS, AARS1, AARSD1, ABAT, ABCC1, ABCD4, ABCG1, ABHD14B, ABI3, ABLIM1, ABLIM3, ABR, ABRAXAS1, ABT1, ABTB3, ACACA, ACAD8, ACBD4, ACBD6, ACCS, ACSF3, ACSL1, ACSS1, ACTN1, ACTR1B, ACTR5, ADAP1, ADAP2, ADARB1, ADCK5, ADCY3, ADCY9, ADGRE3, ADGRG1, ADGRL1, ADHFE1, ADORA2A, ADSL, AEBP1, AFG2B, AGFG2, AGPAT4, AHCY, AHR, AIG1, AIM2, AIP, AKR1B1, AKT2, ALDH16A1, ALKBH3, ALOX5, AMPD3, ANKLE2, ANKMY1, ANKRD11, ANKRD39, ANKRD40, ANKRD52, ANKS3, ANO8, ANPEP, ANXA4, ANXA6, AP2A2, AP2B1, AP3M2, APBA2, APBA3, APBB1, APOBEC3A, APOBEC3F, APOL3, ARAP3, ARFGAP2, ARHGAP10, ARHGAP17, ARHGAP26, ARHGAP5, ARHGAP9, ARHGEF10L, ARHGEF7, ARIH2, ARL1, ARL11, ARL6IP4, ARMC10, ARMH1, ARPC1B, ARPC5L, ARRDC2, ARRDC5, ARSD, ASAP1, ASPH, ASPSCR1, ATAD3A, ATAD3B, ATE1, ATF6, ATF7, ATG101, ATG16L1, ATG16L2, ATN1, ATP10A, ATP11A, ATP13A1, ATP5F1A, ATP5F1D, ATP5IF1, ATP5MC2, ATP5MC3, ATP5ME, ATP6V0E2, ATP6V1E2, ATP8B2, ATP8B4, ATP9B, ATRX, ATXN3, ATXN7L3, AXIN1, AXIN2, B3GALNT2, B3GAT1, B3GLCT, BACH1, BACH2, BAD, BAG2, BAG3, BAHD1, BAIAP3, BASP1, BATF, BAX, BAZ1B, BAZ2A, BBX, BCAS4, BCKDHB, BCL11A, BCL11B, BCL2L12, BCL3, BCL6, BCL7A, BCL7C, BCL9, BCL9L, BHLHE40, BIN1, BLK, BLMH, BLVRA, BMP6, BMX, BORCS5, BPHL, BRAF, BRD9, BRF1, BST1, BTBD2, BTBD6, BTK, BTN3A2, BTN3A3, C12orf75, C16orf86, C19orf12, C1orf159, C1orf162, C1orf21, C2orf76, C3AR1, C3orf62, C5AR1, C5orf22, C8orf33, CA2, CA4, CA5B, CABP5, CACNA1I, CACNA2D2, CACNA2D4, CAD, CALCOCO1, CALHM2, CALML4, CALR, CAMK2D, CAMTA1, CAPN2, CAPZB, CARD11, CARD6, CARMIL2, CARS2, CASZ1, CAT, CBR1, CBX7, CCAR1, CCDC12, CCDC124, CCDC32, CCDC50, CCDC51, CCDC6, CCDC88C, CCL28, CCL4, CCL5, CCNB1IP1, CCND2, CCR3, CCR5, CD160, CD180, CD19, CD2, CD22, CD226, CD247, CD248, CD27, CD28, CD300E, CD320, CD3D, CD3G, CD40LG, CD46, CD52, CD58, CD6, CD7, CD79B, CD81, CD82, CD8A, CD8B, CD93, CDA, CDC16, CDC25B, CDCA7L, CDH23, CDK16, CDK2, CDK5R1, CDK6, CDKL1, CDKN1A, CEACAM1, CEACAM3, CEBPD, CENPK, CENPL, CEP63, CES1, CHD3, CHI3L1, CHID1, CHLSN, CHMP1A, CHMP6, CHMP7, CHST12, CHST13, CHST14, CHST15, CHST2, CIITA, CIRSR, CISD3, CISH, CIZ1, CKAP4, CKAP5, CLCF1, CLDN9, CLEC12B, CLEC16A, CLEC2D, CLEC4D, CLMN, CLN6, CLPB, CLPP, CLPTM1, CLSTN1, CLTB, COCH, COG5, COG7, COL18A1, COMT, COP1, COPZ1, CORO1B, COTL1, COX19, COX5A, CPNE1, CPNE2, CPNE5, CPSF1, CPSF3, CPVL, CR1, CR2, CREB5, CRIP2, CROCC, CRTC3, CRYL1, CSK, CSNK1D, CSNK1G2, CTBP1, CTDP1, CTNNA1, CTSA, CTSC, CTSW, CTSZ, CUL9, CWF19L1, CX3CR1, CXCL1, CXCR1, CXCR2, CXCR5, CXCR6, CXorf38, CYB561, CYB5D1, CYBC1, CYP27A1, CYP4F3, CYRIA, CYRIB, D2HGDH, DBNDD2, DCAF5, DCAKD, DCTD, DCTN2, DCXR, DDB1, DDOST, DDX19A, DDX23, DDX3X, DDX42, DDX46, DDX50, DDX54, DDX55, DDX56, DDX60L, DEAF1, DEF6, DENND1C, DENND3, DENND5A, DEXI, DFFB, DGKA, DGKD, DHDDS, DHRS13, DHRS3, DIS3L2, DMWD, DMXL1, DNAAF11, DNAAF5, DNAJB1, DNAJC11, DNAJC17, DNAJC30, DNAJC8, DNPEP, DOCK9, DOK2, DOK3, DOT1L, DPH2, DPP3, DPP9, DPY19L1, DPYD, DRAP1, DRC9, DSC2, DSTN, DTX1, DTX2, DUS1L, DUSP1, DUSP14, DUSP2, DVL1, DYNC1I2, DYRK1B, DYSF, E2F5, ECE1, ECE2, ECHDC3, ECHS1, EEF1B2, EEF1D, EEF2, EEF2KMT, EEIG1, EFEMP2, EFHD2, EGLN2, EIF1AD, EIF3G, EIF3I, EIF4ENIF1, EIF5AL1, EIPR1, ELAC2, ELAPOR1, ELOB, EMB, EMP3, ENC1, ENGASE, ENOSF1, EOMES, EPN1, EPSTI1, ERBB2, ERICH1, ERLIN1, ESRRA, ETS2, EVI5L, EVL, EXOC7, EXOSC10, EXT1, EXTL3, F8, F8A1, FAAH, FAAP20, FAAP24, FADD, FADS1, FAF1, FAH, FAHD2A, FAM110A, FAM131A, FAM193A, FAM193B, FAM234A, FAM24B, FAM50B, FAM53B, FAM78A, FANCA, FANCE, FANCI, FARS2, FARSB, FASLG, FASN, FASTKD4, FBLN7, FBXL12, FBXL14, FBXL18, FBXL19, FBXO21, FBXO31, FBXW8, FCAR, FCER2, FCGBP, FCGR3B, FCHO2, FCMR, FCRL3, FCRL6, FDFT1, FDPS, FES, FGD2, FGD3, FGFRL1, FGR, FHIT, FHL3, FKBP11, FKBP5, FLYWCH1, FNDC3B, FOXK1, FOXK2, FOXO1, FPR2, FPR3, FRAT2, FRMD4A, FTSJ3, FUCA1, FUZ, FXR2, FXYD5, FXYD7, FYN, FZD1, G6PC3, GAB1, GABPB1, GABPB2, GAK, GALK2, GALNS, GALNT10, GALNT2, GAS2L1, GATC, GATD1, GATD3, GCA, GCLM, GDPD5, GFER, GFI1, GFUS, GGT1, GIMAP5, GIMAP7, GIPC1, GK, GLIPR1, GLIPR2, GLOD4, GLT1D1, GLUL, GLYCTK, GMDS, GMEB1, GNAS, GNB5, GNG7, GNLY, GOLGA3, GOLGA7B, GOLGA8B, GOSR2, GPAA1, GPN1, GPN2, GPR137B, GPR15, GPR160, GPR162, GPR35, GPR55, GPS1, GPX3, GPX4, GRAMD4, GRB10, GRHPR, GRK6, GSTM1, GSTM4, GTF2E2, GTPBP3, GYPC, GZMB, GZMH, H2AC25, H2AX, H2BC11, H3-3B, HACL2, HAL, HAPLN3, HBZ, HCK, HDAC11, HDDC2, HEATR3, HEBP2, HELB, HERC4, HEXA, HINFP, HINT2, HIP1, HIPK2, HIRA, HIRIP3, HIVEP3, HLA-DQA1, HLA-DRB5, HLCS, HMBOX1, HMOX2, HNRNPUL1, HOPX, HOXB2, HP, HPCAL4, HRAS, HRH2, HS6ST1, HSF1, HSPA8, HSPB1, HSPBP1, HTT, HUS1, HVCN1, HYAL2, HYCC1, HYI, ICMT, ID3, IDH3B, IDUA, IFI27L2, IFI44L, IFIT5, IFITM3, IFRD1, IFT52, IFT54, IFT57, IGF1R, IGFBP4, IKBKE, IKZF3, IL10RA, IL12RB1, IL1R1, IL1R2, IL21R, IL23A, IL32, IL5RA, IL6R, ILK, IMMT, IMP4, INF2, INO80B, INO80E, INPP5A, INPP5E, INSIG2, IPO9, IPPK, IQSEC2, IRAG1, IRS2, ISG15, ITGAL, ITGAV, ITGB1, ITGB2, ITGB7, ITIH4, ITM2A, ITPA, ITPK1, ITPKB, ITPRIPL1, JAGN1, JAKMIP1, JAM3, JUP, KATNB1, KBTBD11, KCNAB2, KCNE3, KCNH2, KCNK6, KCNN4, KCTD15, KDM2B, KDM5C, KDM6A, KDM6B, KEAP1, KIF13B, KIF16B, KIF1B, KIF1C, KIF22, KIF3A, KIFAP3, KIFC2, KIR2DL1, KIR3DL2, KLHDC3, KLHDC4, KLHDC7B, KLHL36, KLHL6, KLRB1, KLRC4, KLRD1, KLRK1, KRAS, L3MBTL2, L3MBTL3, LAG3, LAP3, LARP1, LAT, LAX1, LCK, LCLAT1, LCMT1, LCN2, LDLRAP1, LEF1, LETM1, LFNG, LGALS2, LGALS3BP, LGR6, LHPP, LILRA2, LILRA3, LILRB1, LIMA1, LIMD1, LIMD2, LIME1, LIN7A, LIPA, LMAN2, LMBR1L, LMBRD2, LMF1, LMNA, LONP1, LPAR5, LPAR6, LPCAT1, LPCAT2, LPIN1, LRATD2, LRIG1, LRRC23, LRRC27, LRRC4, LRRC59, LSM14A, LSM4, LSM7, LTBP3, LTBP4, LY6E, LY9, LYN, LYRM4, LYSMD4, LZTS2, MACF1, MACROH2A1, MAD1L1, MAD2L2, MADD, MAF1, MAFF, MAFK, MAN1C1, MAN2C1, MANSC1, MAP2K4, MAP2K5, MAP3K10, MAP3K14, MAP3K20, MAP3K4, MAP4K1, MAPDA, MAPK1IP1L, MAPK7, MAST4, MATK, MAVS, MAZ, MBD1, MBOAT1, MBOAT2, MBTPS1, MCEMP1, MCM3, MCM3AP, MCRIP1, MDFIC, MDM4, MED11, MED16, MED24, MED29, MEF2A, MEN1, MEPCE, MEST, METAP1, METTL13, MFGE8, MFHAS1, MGAT4A, MGMT, MICAL3, MICALL1, MIF, MIF4GD, MLLT6, MME, MMP9, MMS19, MORC2, MORC4, MPG, MPHOSPH9, MPI, MPPE1, MPRIP, MPST, MPZL2, MRPL16, MRPL32, MRPL34, MRPS21, MRPS26, MRPS27, MRPS34, MSI2, MSL1, MSL3, MSRA, MSTO1, MT1E, MT1X, MTA1, MTERF3, MTG1, MTHFR, MTHFS, MTHFSD, MTIF3, MTMR11, MTR, MTSS1, MVD, MVK, MVP, MX1, MXD4, MXRA7, MYBL2, MYC, MYG1, MYL6B, MYO15B, MYO18A, MYO1G, MYOF, MYOM2, MZF1, NAB2, NADK, NAIP, NAPA, NAPRT, NAXD, NBPF15, NBPF3, NCAPD2, NCK2, NCOA2, NCOR2, NDUFA2, NDUFA3, NDUFA6, NDUFB8, NDUFC1, NDUFS4, NDUFS5, NDUFS7, NDUFS8, NDUFV1, NECTIN1, NEIL2, NEMP2, NET1, NEU3, NEURL1, NEURL4, NFATC1, NFATC3, NFIX, NIBAN1, NICN1, NIF3L1, NIPAL2, NISCH, NKG7, NLE1, NLRC5, NLRP2, NLRP3, NLRP6, NME1, NMUR1, NOB1, NOC2L, NOMO1, NOMO2, NOP53, NOP56, NPL, NPM3, NR1D1, NR2C2AP, NR4A1, NRBF2, NRBP2, NRROS, NSUN3, NSUN5, NSUN7, NT5C, NT5DC1, NT5M, NTHL1, NTNG2, NUAK2, NUBP1, NUCB1, NUDT18, NUDT19, NUDT3, NUDT9, NUMB, NUP210, OCEL1, OLFM2, OPN3, ORMDL3, OSBPL1A, OSBPL3, OSBPL5, P2RX4, P4HTM, PACS2, PADI2, PAIP1, PALLD, PALM2AKAP2, PANX2, PAOX, PAQR6, PARP11, PARP16, PARVB, PASK, PATJ, PATL2, PAX5, PCBP4, PCGF1, PCGF3, PCNP, PCNX2, PCNX3, PCSK6, PCYT2, PDCD11, PDCD5, PDE4D, PDE4DIP, PDGFB, PDIA4, PDPR, PDXP, PDZD4, PECAM1, PEDS1, PELI2, PELP1, PER3, PEX10, PEX13, PEX26, PEX39, PEX7, PFDN1, PFDN4, PFKFB2, PFKL, PGAM5, PGAP6, PGS1, PHACTR2, PHACTR4, PHB2, PHC2, PHF10, PHF12, PHF19, PHF21A, PHKB, PHLPP2, PIAS3, PIGL, PIGQ, PIK3CG, PIK3R2, PIM2, PIM3, PIN1, PIP4P2, PIP5K1C, PKN1, PLA2G7, PLAAT4, PLCB3, PLCG1, PLCG2, PLCH2, PLD1, PLEKHA1, PLEKHA2, PLEKHB1, PLEKHF1, PLEKHG1, PLEKHG3, PLEKHG4, PLEKHM2, PLIN5, PLSCR1, PMS1, PMS2, PMVK, PNKD, PNKP, PNMA1, PNPLA6, PNPLA7, POLA2, POLD1, POLD2, POLE, POLH, POLM, POLR2C, POLR2E, POLR2G, POLR3C, POM121, POMT1, POP1, POP4, PORCN, POU2F2, PPFIBP2, PPIL2, PPM1F, PPP1CA, PPP1R16A, PPP1R16B, PPP1R3D, PPP2R2B, PPP2R5C, PPP2R5D, PPP3CC, PPP4R1, PPP5C, PPT1, PRAM1, PRCC, PRF1, PRICKLE3, PRKAR1B, PRKCA, PRKCE, PRKCH, PRKCQ, PRKCZ, PRKX, PRMT1, PRMT2, PRMT5, PRMT6, PROK2, PRPF31, PRPF6, PRPSAP1, PRR5, PRR5L, PSEN2, PSKH1, PSMC3, PSMD3, PSME3, PSPC1, PSTPIP2, PTAFR, PTCD3, PTEN, PTGR3, PTGS2, PTMA, PTPN23, PTPN9, PTPRCAP, PTPRE, PTPRN2, PTS, PUM3, PYGL, PYHIN1, PYROXD2, QDPR, QPCT, QRSL1, QSOX2, QTGAL, R3HCC1, RAB11B, RAB11FIP3, RAB32, RABAC1, RABGGTA, RAC2, RACGAP1, RALGDS, RANGAP1, RAP2A, RAPGEFL1, RARG, RASA3, RASGRP3, RASGRP4, RASSF1, RASSF2, RASSF7, RBBP4, RBM19, RBM4, RBM43, RBM47, RBM4B, RBP7, RCC2, RCE1, RDH13, RELL1, RELL2, RERE, RETREG1, RFTN1, RFX7, RFXAP, RGS10, RGS3, RHOBTB2, RHOC, RHOU, RHPN1, RIC1, RIC8A, RIC8B, RIN1, RIPK3, RMND5B, RNF103, RNF135, RNF144B, RNF157, RNF213, RNF215, RNF220, RNF24, RNPEP, RNPEPL1, ROPN1L, RP2, RPA1, RPGRIP1, RPL18, RPL18A, RPL26, RPL28, RPL31, RPL36AL, RPL39L, RPL5, RPL8, RPL9, RPLP0, RPLP1, RPLP2, RPP38, RPS11, RPS14, RPS15, RPS16, RPS19, RPS23, RPS27, RPS27L, RPS4X, RPS5, RPS6KA2, RPSA2, RPTOR, RRM2B, RRP12, RSBN1, RSL24D1, RSU1, RTN1, RTN4, RTP4, RUNX3, RUSF1, RUVBL1, RWDD2B, RWDD3, RXRA, S100A12, S100A13, S100A9, S100B, S1PR1, SAC3D1, SAMD3, SAMD8, SAMD9L, SARM1, SAT1, SBF1, SBK1, SCAMP2, SCAMP4, SCARB1, SCFD2, SCLY, SCMH1, SCML4, SCNM1, SCO2, SCRN2, SDCBP, SEC14L1, SEC22C, SEC24D, SEC61A1, SEL1L3, SELENOW, SEMA4C, SENP1, SERINC2, SERPINA1, SERPINB6, SESN2, SETBP1, SETDB2, SFT2D2, SFXN2, SGK1, SGMS2, SGSH, SGTA, SH2D2A, SH2D3A, SH3BGRL2, SH3BP5, SH3PXD2A, SHLD1, SHMT2, SIGLEC14, SIGLEC16, SIGLEC5, SIGLEC8, SIRAL2, SIRPA, SIRPB2, SIRT5, SIT1, SKAP1, SKAP2, SKI, SLAIN1, SLAMF7, SLAMF8, SLC11A2, SLC12A6, SLC12A7, SLC17A9, SLC18A2, SLC19A2, SLC1A5, SLC20A2, SLC22A15, SLC22A5, SLC25A1, SLC25A17, SLC25A22, SLC25A25, SLC25A26, SLC25A29, SLC25A42, SLC2A1, SLC2A6, SLC33A1, SLC33A2, SLC35A3, SLC35B2, SLC35B4, SLC35C1, SLC35E2B, SLC36A1, SLC37A2, SLC38A12, SLC38A2, SLC38A6, SLC38A9, SLC39A1, SLC39A11, SLC41A1, SLC41A3, SLC43A1, SLC45A3, SLC49A3, SLC66A2, SLC7A5, SLCO3A1, SLFN12L, SMAD7, SMARCA4, SMC1A, SMCHD1, SMPD4, SMYD2, SMYD3, SNAPC2, SND1, SNPH, SNRPE, SNRPG, SNU13, SNX16, SNX19, SNX29, SNX8, SNX9, SOCS7, SORBS3, SORD, SOX13, SPAG1, SPATA2, SPG7, SPIB, SPINK2, SPON2, SPRING1, SPRYD3, SRC, SRD5A3, SRI, SRP14, SRP19, SRRT, SRXN1, SSB, SSBP3, SSBP4, SSH1, SSH2, SSH3, ST14, ST3GAL3, ST6GALNAC2, STARD3, STARD5, STARD7, STEAP4, STIMATE, STING1, STK11IP, STK25, STK32C, STK39, STMN1, STOML1, STYXL1, SUMF2, SUMO3, SUPT16H, SUPV3L1, SUSD1, SVIL, SYMPK, SYTL2, TAF1C, TAF6L, TAGLN, TAGLN2, TASL, TBC1D10A, TBC1D22A, TBCCD1, TBCD, TBL2, TBX21, TCEA2, TCEA3, TCEAL4, TCF25, TCF3, TCF7, TCL1A, TCOF1, TCP11L1, TCTN2, TCTN3, TDG, TDRKH, TECPR1, TECR, TEF, TERF2, TEX264, TFDP1, TFIP11, TGFA, TGFBR3, THAP11, THAP3, THAP4, THAP7, THBD, THEM4, THOP1, TIAM2, TIGIT, TIMM22, TKTL1, TLE5, TLR5, TM2D1, TMBIM4, TMC6, TMC8, TMCC1, TMCO4, TMED4, TMEM101, TMEM109, TMEM134, TMEM150A, TMEM187, TMEM214, TMEM222, TMEM229B, TMEM25, TMEM41A, TMEM42, TMEM45B, TMEM71, TMUB1, TNFAIP6, TNFRSF10A, TNFSF12, TNNI2, TNNT1, TNS1, TOLLIP, TOMM40L, TOP1MT, TP53RK, TPD52, TPK1, TPST2, TRADD, TRAF1, TRAF4, TRAF7, TREML4, TRIAP1, TRIM28, TRIM4, TRIM68, TRIO, TRIP10, TRMT61A, TRPM6, TSEN2, TSN, TSPAN14, TSPAN17, TSPAN18, TSPAN2, TSPAN4, TSPAN5, TSSC4, TTC1, TTC38, TTC9, TTYH3, TUBA1C, TUBB1, TUBB2A, TUBGCP2, TUBGCP5, TUBGCP6, TUFM, TUG1, TXLNA, TXNDC11, TXNDC12, TXNDC15, TYMP, TYSND1, TYW1, UAP1L1, UBA1, UBA2, UBAC2, UBAP1, UBASH3A, UBE2B, UBE2E2, UBE2E3, UBE2Z, UBFD1, UBIAD1, UBXN2A, UBXN2B, UCK1, UCP2, UFC1, ULK2, UNC45A, UNK, UNKL, URGCP, URM1, USP10, USP20, USP21, USP22, USP5, UST, UXS1, VAC14, VAMP3, VAMP5, VAT1, VAV2, VCAN, VDAC2, VHL, VMAC, VNN2, VOPP1, VPS13A, VPS16, VPS26B, VPS72, VRK3, VSTM1, WDFY3, WDFY4, WDR1, WDR18, WDR24, WDR55, WIPI2, WWOX, WWP1, XAF1, XCL1, XPO6, XYLT1, XYLT2, YIPF2, YJU2B, YLPM1, YTHDF1, ZAP70, ZBTB3, ZBTB38, ZBTB7A, ZC3H12D, ZC3H3, ZFAND2A, ZFP1, ZFP64, ZFP90, ZFX, ZFYVE28, ZHX2, ZNF117, ZNF155, ZNF185, ZNF197, ZNF224, ZNF251, ZNF267, ZNF343, ZNF346, ZNF350, ZNF354A, ZNF358, ZNF362, ZNF419, ZNF432, ZNF438, ZNF444, ZNF445, ZNF446, ZNF468, ZNF511, ZNF514, ZNF516, ZNF517, ZNF530, ZNF544, ZNF577, ZNF589, ZNF595, ZNF598, ZNF672, ZNF683, ZNF718, ZNF740, ZNF75A, ZNF76, ZNF764, ZNF768, ZNF772, ZNF780B, ZNF785, ZNF786, ZNF787, ZNF8, ZNF805, ZNF827, ZNF83, ZNF875, ZRSR2, ZSCAN18, ZSWIM4, ZWINT, ZXDC, ZYX

Column: 13073_2015_209_MOESM1_ESM.xlsx-Table_S8-Unnamed_1
Genes (1138): AAMP, ABCA5, ABCA7, ABCC1, ABCC4, ABCF1, ABTB3, ACADM, ACAP1, ACAT1, ACCS, ACSL3, ACVR1B, ADA2, ADAP2, ADARB1, ADCK1, ADD1, ADGRG5, ADGRL1, ADK, ADPRH, ADSL, AFTPH, AGMAT, AGTPBP1, AIFM3, AIM2, AIP, AK5, AKR7A2, AKT1S1, ALDH1A1, ALDH9A1, ALG3, ALS2, AMBRA1, AMIGO2, AMPD3, ANGPT1, ANKRD55, ANO10, ANP32B, ANPEP, ANXA4, AOC3, AP1S1, AP3S1, AP5M1, APBA3, APBB1, APBB1IP, APEH, APIP, APOBEC3B, APOL6, AQP10, ARF4, ARHGEF40, ARMCX6, ARPC3, ARPC5L, ARPIN-AP3S2, ARRDC2, ARSB, ASCC2, ASGR1, ASPH, ASRGL1, ATAD3B, ATF5, ATG101, ATP23, ATP2A3, ATP5MC2, ATP5MF, ATP6V0C, ATP6V0D1, ATP6V1B2, ATP6V1C1, ATP6V1F, ATP8A1, ATXN1, AZI2, B9D2, BABAM1, BAIAP3, BCAP31, BCL7A, BCL7B, BDH1, BET1L, BEX2, BEX5, BLCAP, BLOC1S5, BLVRB, BORA, BORCS7, BPI, BRCC3, BRD3OS, BRK1, BST1, BTG2, BTG3, C10orf105, C17orf100, C19orf25, C19orf38, C19orf53, C1GALT1, C1QTNF6, C1orf115, C1orf216, C2CD2, C9orf72, CA2, CA5B, CACNA1I, CALHM2, CALM2, CALM3, CAMKK1, CAPG, CAPN12, CAPN5, CARHSP1, CASP3, CASP5, CBFB, CBLN3, CBR1, CCDC146, CCDC149, CCDC32, CCDC50, CCDC69, CCDC71L, CCNG1, CCNJL, CCR4, CCR5, CCR8, CCZ1, CD101, CD14, CD177, CD19, CD22, CD244, CD300LF, CD302, CD33, CD36, CD3D, CD52, CD59, CD68, CD72, CD79B, CD83, CD8A, CDA, CDC16, CDC34, CDC42BPB, CDCA7L, CDIP1, CDK2, CDK5R1, CDKN1A, CDKN1C, CDKN2D, CEBPA, CENPB, CENPQ, CEP15, CEP43, CEP63, CES1, CFAP45, CHLSN, CHMP2B, CHMP6, CHST12, CHST7, CIB1, CKS1B, CLC, CLCN6, CLEC17A, CLEC1B, CLEC2D, CLEC4C, CLEC4D, CLK4, CLMN, CLN6, CLPTM1L, CMIP, CMTM7, CMTM8, CNOT10, CNTNAP3, COA3, COBLL1, COCH, COL18A1, COL5A3, COPG2, COPS2, COPS5, CORO1B, CORO2A, COX14, COX17, COX6B1, COX7A2L, CPLANE2, CPNE1, CPTP, CR2, CRACR2B, CRYL1, CSF1R, CST3, CSTA, CTNNA1, CTNND1, CTSH, CTSW, CTSZ, CXCL5, CXCL8, CYB561A3, CYB5R3, CYSLTR1, D2HGDH, DAD1, DBF4B, DCAF11, DCHS1, DCPH1, DCTN2, DDT, DDX11, DDX19B, DDX60L, DEFA1, DEFA1B, DELE1, DENND1A, DESI2, DGAT1, DGCR6L, DGKG, DHCR24, DHODH, DHRS9, DISC1, DMAC1, DMWD, DNAJA1, DNAJB5, DNAJC14, DNMBP, DOCK2, DOHH, DOK2, DOLPP1, DPCD, DPM1, DPM2, DRAP1, DSC2, DUSP14, DUSP7, DYNC1LI1, E2F1, E2F5, EBAG9, ECH1, EEF1D, EGLN1, EGLN2, EIF4A3, EIF4E3, EIF4ENIF1, EIF6, ELAPOR1, ELK1, ELOA, ELOVL6, ELP6, EMB, EMC10, EMC2, EMG1, ENC1, ENDOD1, ENDOV, ENKUR, EOLA1, EOMES, ERAL1, ERCC3, ERGIC3, ERLIN1, ERP29, ERP44, EXOSC5, F13A1, F5, F8, FAAH, FAAP20, FADS2, FAM110A, FAM153A, FAM43A, FAM53B, FANCA, FANCL, FBLN5, FBP1, FBXO31, FCGBP, FCGR2B, FCGR2C, FCGR3A, FCGR3B, FCRL1, FCRL2, FDFT1, FGR, FHIP1B, FHIT, FHL2, FIG4, FIS1, FIZ1, FKBP8, FLT3LG, FLT4, FNBP1, FOLR3, FOXO4, FPR3, FRMD3, FTL, FUCA1, FUT8, FXYD2, FXYD6, FZD1, G6PC3, GAA, GABPB1, GALM, GATA2, GATM, GBP1, GBP4, GBP5, GCHFR, GET3, GFM2, GFOD2, GINM1, GK3, GLB1, GNA12, GNE, GNG11, GNG7, GNGT2, GNPDA1, GNPNAT1, GOLGA8A, GOLGA8B, GOLM1, GPR15, GPR160, GPR68, GPS2, GPX4, GRAP, GRAPL, GRINA, GRK5, GRWD1, GSTM2, GSTM4, GSTP1, GTF2H1, GTF2H4, GTF3C2, GXYLT1, GYG1, GZMK, H2BC5, H2BC9, H3C10, HAGH, HAGHL, HAX1, HBP1, HDAC11, HDGFL3, HEATR3, HEATR6, HEBP2, HERC6, HFE, HLA-A, HLA-DMA, HLA-DOB, HLA-DPA1, HLA-DPB1, HLA-DQA2, HLA-DRA, HLA-F, HM13, HMGA1, HMGN1, HMGN2, HMGN4, HMGXB4, HMOX2, HNMT, HNRNPC, HNRNPH2, HP, HRH2, HSBP1L1, HSD17B1, HSD17B8, HYAL2, HYAL3, HYI, ICMT, IER5, IFI16, IFI27L2, IFIT2, IFNLR1, IFT25, IFT38, IFT46, IGFBP4, IGHMBP2, IL11RA, IL12RB2, IL15RA, IL2RB, ILRUN, INF2, IQSEC2, IRAK3, IRF2BP1, IRF5, IRF8, ISCU, ISG15, ISG20, ISL2, ITGB1BP1, ITGB2, ITPA, JOSD2, KATNBL1, KBTBD11, KCNE3, KCNH2, KCNIP2, KCNJ2, KCNN4, KCTD15, KDELR2, KIAA0513, KIAA0930, KIF16B, KIF1C, KIR2DL3, KIR3DL1, KIR3DL2, KLHDC3, KLHL18, KLHL26, KLHL5, KNSTRN, KRT10, L3HYPDH, L3MBTL2, LAG3, LAIR2, LAMTOR4, LAPTM5, LARGE2, LCOR, LEPROT, LGALS2, LGALS3BP, LGALS9, LGR6, LHPP, LIG1, LILRA1, LILRA4, LMAN2L, LMBRD1, LMNB1, LONP1, LOXL3, LPAR1, LPAR5, LPCAT1, LRMDA, LRR1, LRRC28, LRRFIP2, LRRN2, LRRN3, LSM14B, LSM7, LSS, LTBP1, LTBR, LZTFL1, MAD1L1, MADD, MAF1, MAFB, MAFG, MAGED2, MAGEF1, MAGEH1, MAK16, MAL, MAML3, MANBA, MAP3K20, MAPK14, MAPKAPK2, MARCKS, MASTL, MATK, MCM5, MCOLN1, MED24, MED25, MED4, MEST, MFAP3L, MFNG, MFSD12, MICA, MICAL3, MICU1, MINDY3, MIS18BP1, MKRN1, MMGT1, MMP17, MMP24OS, MMP25, MOCS2, MON1A, MREG, MRFAP1, MRNIP, MRPL18, MRPL2, MRPL35, MRPL38, MRPL44, MRPL49, MRPL51, MRPL53, MRPL54, MRPL9, MRPS18A, MRPS34, MRPS7, MS4A1, MSANTD3, MSRB1, MTERF2, MTG1, MTHFD1L, MTHFR, MTIF3, MTMR11, MTRF1, MVB12B, MX2, MYL5, MYO18A, MYO19, MZT2A, NAAA, NAB1, NABP1, NABP2, NADK2, NAGA, NAIP, NAP1L4, NAPA, NBL1, NBPF1, NCAPG2, NCLN, NCOA5, NCR3, NDE1, NDST1, NDUFA11, NDUFA3, NDUFAF4, NDUFB1, NDUFB11, NDUFB5, NECAP2, NELFB, NELFE, NELL2, NEMP2, NEURL1, NFAM1, NFIX, NGRN, NHS, NIBAN1, NIBAN3, NINJ1, NINJ2, NIPAL2, NIPSNAP3A, NKIRAS2, NLRP3, NLRP6, NMRAL1, NMRK1, NOAZFP, NOL9, NOMO3, NOP16, NPHP4, NR1D1, NR4A1, NRBP1, NRG1, NSG1, NSMF, NTPCR, NUBP2, NUCB1, NUDT16, NUDT16L1, NUDT2, OAS1, OAS2, OAT, OAZ1, OBSCN, OCLN, ODF2, OLFM2, ORAI1, OSBPL10, OTUD3, OVGP1, OXA1L, P2RX1, P2RX4, P2RX5, P2RX7, P2RY2, P2RY8, PAAF1, PABPC1L, PAGE2B, PAGR1, PALM2AKAP2, PAPSS1, PAQR7, PARP8, PCK2, PCYOX1L, PDCD1, PDCD2L, PDK2, PEA15, PES1, PEX6, PFN2, PGAP3, PGD, PHC2, PHF1, PHKG2, PIAS2, PIGW, PIK3IP1, PINK1, PIP4K2C, PKIG, PLA2G15, PLAAT4, PLAGL1, PLAGL2, PLBD1, PLBD2, PLCH2, PLCL1, PLEKHF1, PLEKHO2, PLOD1, PLPP5, PLXNB2, PMVK, PNMA1, PNPLA4, PNRC2, POGLUT3, POLD2, POLDIP2, POLDIP3, POLI, POLL, POLR1C, POLR1H, POLR2B, POLR2J2, POLR2L, POMZP3, POP1, POTEE, POTEJ, POU2F2, PPA1, PPFIBP2, PPIF, PPIP5K2, PPM1G, PPM1K, PPP1CA, PPP2CA, PPP2R3B, PPP2R5B, PPP2R5D, PPP5C, PPT1, PQBP1, PRDM1, PRDM8, PRDX2, PRDX3, PRDX6, PRELID1, PRKAG2, PRKAR1B, PRMT2IP, PROSER3, PSAP, PSMB4, PSMB5, PSMB6, PSMD8, PSMF1, PSRC1, PTDSS2, PTGR2, PTGR3, PTP4A1, PTP4A3, PTPRM, PUDP, PUF60, PYCR2, R3HDM4, RAB15, RAB1B, RAB29, RAB37, RAB40B, RAB8A, RABAC1, RABL2B, RALBP1, RAP2A, RAPGEFL1, RASA4, RASA4B, RASGRP3, RBM43, RBMS2, RBP7, RBPJ, RCC1, RCL1, REPIN1, RETN, RETREG2, RFT1, RFWD3, RGL4, RGMB, RGPD5, RGS10, RHBDD3, RILPL2, RIN1, RIPK2, RMDN2, RMDN3, RNASEH2B, RNASET2, RNF121, RNF123, RNF135, RNF220, RNFT1, ROGDI, RPA3, RPH3A, RPL18A, RPL29, RPL41, RPL7A, RPUSD2, RRAGC, RRAS, RSPH3, RTL5, RTN4IP1, RUFY1, RUNX3, RYK, S100P, S100PBP, S1PR3, SAMD8, SAMSN1, SAP18, SARS2, SAYSD1, SCAMP5, SCFD1, SCFD2, SCIMP, SCLT1, SCMH1, SDHA, SELENBP1, SELENOW, SELL, SEMA4B, SERF2, SERINC2, SERPINE2, SF3B5, SGSH, SH2D1B, SH2D3A, SHKBP1, SHMT1, SIAE, SIDT2, SIGLEC1, SIGLEC10, SIGLEC14, SIGLEC5, SIRAL1, SIRPB2, SIVA1, SKIC2, SLC17A9, SLC19A2, SLC22A1, SLC22A15, SLC22A23, SLC22A4, SLC22A5, SLC23A2, SLC25A1, SLC25A20, SLC25A26, SLC29A2, SLC2A3, SLC2A6, SLC2A9, SLC35A4, SLC35B3, SLC36A1, SLC36A4, SLC37A1, SLC38A9, SLC39A3, SLC43A3, SLC44A2, SLC45A3, SLC49A4, SLC4A1AP, SLC61A1, SLC7A6OS, SLCO3A1, SMAD1, SMC4, SMDT1, SMN2, SMPD1, SMYD5, SNAPC1, SNRPD2, SNTA1, SNX16, SNX22, SNX29, SNX33, SNX4, SOCS2, SP140, SPATC1L, SPG7, SPINK2, SPINT1, SPINT2, SRBD1, SRD5A3, SSNA1, ST13, ST14, ST3GAL2, ST3GAL5, STAB1, STAC3, STAMBPL1, STAP1, STK35, STRBP, STS, SUMF2, SUMO1, SURF2, SUSD3, SYNE1, SYS1, SZRD1, TAF5, TAF6, TAF7, TANGO2, TAP2, TARP, TAS2R40, TAX1BP3, TBC1D10A, TBC1D13, TBC1D20, TBC1D24, TBC1D3B, TBC1D3F, TBC1D3G, TBC1D7, TBC1D9, TCHP, TCN2, TCTN1, TEDC1, TENT5A, TET2, TGFBI, TGIF2, TGM2, THAP11, THAP7, THBD, THBS3, THOC3, THOC6, TIAM1, TICAM1, TIMELESS, TIMM22, TIPE1, TJP2, TKTL1, TLK2, TM2D1, TM7SF3, TMED3, TMEM121B, TMEM14C, TMEM150B, TMEM156, TMEM158, TMEM185B, TMEM187, TMEM214, TMEM219, TMEM229B, TMEM254, TMEM258, TMEM63C, TMSB10, TMTC4, TNF, TNFAIP3, TNFAIP8L2-SCNM1, TNFRSF13B, TNFRSF8, TNFRSF9, TNFSF13, TNFSF14, TOMM22, TOMM7, TOP1MT, TOR1B, TPM1, TRAPPC1, TRAPPC14, TREM1, TRIM25, TRIM27, TRIM28, TRIM32, TRIM5, TRIQK, TRMT10A, TRMT112, TRMT1L, TSC22D1, TSPAN14, TSPAN18, TSPAN33, TSR2, TSTD1, TTLL12, TTLL4, TTLL5, TTYH3, TUBB1, TUBB6, TUFT1, TXNDC12, TXNRD1, TYW1B, UAP1L1, UBALD1, UBE2G1, UBL7, UBOX5, UBXN1, UCK2, UNK, UPF2, UPK3A, UROD, USP10, USP18, USP53, UTS2, UXT, VAPA, VASH1, VAT1, VAV2, VDR, VKORC1, VMA21, VNN1, VOPP1, VPREB3, VPS28, VSIG4, VSIR, VSTM1, VTA1, VWA5A, WARS1, WASHC1, WDR13, WDR74, WRNIP1, XCL2, XRCC4, YAF2, YJU2, YPEL3, ZBTB3, ZBTB47, ZBTB9, ZC3H7A, ZCCHC17, ZCCHC7, ZDHHC7, ZFAND2B, ZFAND3, ZFP36L2, ZNF107, ZNF117, ZNF155, ZNF169, ZNF185, ZNF197, ZNF212, ZNF274, ZNF276, ZNF350, ZNF354A, ZNF438, ZNF443, ZNF468, ZNF500, ZNF512B, ZNF514, ZNF549, ZNF559, ZNF564, ZNF581, ZNF595, ZNF672, ZNF688, ZNF703, ZNF710, ZNF772, ZNF773, ZNF777, ZNF785, ZNF83, ZNF85, ZNF853, ZNF875, ZNF92, ZNHIT3
